Paper: PMC8559676
Gene lists read by software from the paper's tables and supplementary files (Rummagene). Names were converted to human gene symbols, whatever the organism studied; row order is not kept.

Column: supp_gad.349048.121_Supplemental_Table_S2_.xlsx-sgRNA_and_shRNA_sequences-Gene
Caption: Supplemental Material
Genes (15): SUPT20H BCOR DSG1 MANEA SNURF ENY2 TAF5L ADORA2B PAGR1 MED12 SPRY4 TADA2B TADA1 HSD17B1 POU5F1
